Source: Rummagene, which extracts columns of genes from supplementary tables. Genes are given as human symbols even where the study used another organism, and not in the table's order.

Genes (14): ADAM19 CASP10 CDK5RAP2 CYP4A22 CYP4B1 DLG1 LTK NELL1 NOL8 PALB2 PRDM1 SIGIRR TP53RK VWF
Column: 41598_2021_Article_93926.nxml--Gene
Caption: testing, but only 11 were analysed due to technical issues with TaqMan probes (Table **4**)  Variants selected in the discovery phase for further validationCYP4B1CYP4A22CASP10DLG1ADAM19PRDM1CDK5RAP2NOL8NELL1SIGIRRVWFLTKPALB2TP53RK

Paper: PMC8292481
